Gene lists read by software from the paper's tables and supplementary files (Rummagene). Names were converted to human gene symbols, whatever the organism studied; row order is not kept.

Genes (422): AARS1 ABCD2 ACBD3 ADA ADAM28 ADAM9 ADGRG5 AIG1 ALDH18A1 ALDH1L2 ALDOC ALOX5AP AMPD1 ANKRD16 ANKRD28 ANO5 APLP2 ARCN1 ARF4 ARHGAP17 ARHGAP31 ARHGEF12 ARL6IP1 ASNS ATM ATP8B2 B4GALT1 B4GALT3 BCL9L BCORL1 BHLHE40 BMP8A BMP8B BNIP3 BRINP3 BTAF1 BTG2 BTN2A2 BTN3A1 BTN3A2 BTN3A3 CADM1 CALU CARNMT1 CARS1 CCL2 CCNB1IP1 CCNE2 CCR7 CD37 CD46 CDC20 CDCA7 CDR2 CENPF CHAC1 CLPTM1L CNOT6L COG5 COG6 COPA COPB1 COPB2 COPG1 CPEB4 CPT1A CREB3L2 CSF1 CSRP1 CSTB CT83 CTBS CTH CYP2R1 CYP51A1 DCLK1 DEK DENND2C DERL1 DGKA DGKD DHCR7 DMXL2 DNAJA1 DNAJC10 DNAJC3 DOCK10 DTX3L DTX4 DUSP5 EAF2 EDEM1 EDEM3 EDRF1 EIF2AK3 EIF2S2 ELF4 ELL2 EMP3 ENG EPRS1 ERLEC1 ERN1 ERO1A ERP44 ETV4 EXPH5 FADS2 FAM111B FAM168A FASN FBH1 FIGNL1 FKBP11 FKBP14 FLNA FMNL3 FNDC3A FTH1 FUS GABRR2 GAD1 GATM GBP2 GBP4 GFPT1 GLDC GLUL GOLT1B GPR155 GPR18 GPR180 GPT2 GRB14 GREM2 GTSF1 H2AX HBEGF HEATR5A HEG1 HERPUD1 HEXIM1 HIVEP2 HLTF HMGB2 HMGB3 HMGN2 HNRNPM HSD17B12 HSPA13 HSPA1A HSPH1 IARS1 ICAM1 ID1 ID2 ID3 IER3 IER5 IFI6 IL32 INHBE INSIG1 IQCB1 IRF4 JCHAIN JUN KDELR2 KDELR3 KDSR KIF21B KIFC1 KIT KLHL6 LAPTM4A LAX1 LDB1 LGALS14 LGR4 LGR5 LGSN LMAN1 LONRF1 LPGAT1 LRIG1 LRRK1 MAGT1 MAML2 MAN1A1 MAN2A1 MAP1B MAP3K1 MBNL2 MCEE MDM2 ME2 MED8 MEF2D MMUT MOB3B MRTFB MTARC2 MTHFD1L MTHFD2 MTMR12 MVB12A MVP MX1 MYC MYLK MYO1F MYOF MZB1 NARS1 NAV2 NBAS NCOA5 NEB NLRP7 NOL4L NQO1 NRAS NRXN1 NUGGC NUP88 NXF1 ODR4 OGT OXCT2 P2RX1 P2RY6 P2RY8 P4HA1 PABPC4 PARM1 PARP12 PARP14 PARP9 PBX3 PDE3B PDE7A PDIA5 PDK1 PDK4 PDP2 PEG10 PGM3 PHGDH PIK3AP1 PIK3C2A PIM2 PKP2 PLA2G4A PLEKHA8 PLEKHG1 PLOD1 PLPP5 PLS3 PM20D2 PMM2 PON2 POU2AF1 PPP1R2 PPP2R5C PRDM1 PRDM15 PREPL PRKAR2B PRKCB PRKCH PRKD2 PRRC1 PSAT1 PSRC1 PTP4A1 PTP4A3 PTPN13 PTPN9 PTPRG PYCR1 RAB3B RAPGEF5 RASA2 RASA3 RASSF2 RBM8A RCN3 RHBDD1 RHOQ RIPOR2 RNF122 RRAGD RRBP1 RSL24D1 RUNX2 RUSF1 SAMD9L SATB1 SCD SDC1 SEC23A SEC24A SEC24D SEC61A1 SEC63 SEL1L SEMA4A SESN2 SETBP1 SFT2D1 SGF29 SGK1 SGPL1 SLAMF7 SLC10A7 SLC17A5 SLC17A9 SLC1A4 SLC1A5 SLC25A19 SLC25A20 SLC27A2 SLC2A3 SLC30A5 SLC30A7 SLC31A1 SLC33A1 SLC35E3 SLC35F2 SLC39A14 SLC39A7 SLC39A8 SLC3A2 SLC43A1 SLC43A2 SLC47A1 SLC6A9 SLC7A1 SLC7A11 SLC7A5 SLC7A6 SLCO5A1 SMOC1 SMYD2 SNTB1 SOX2 SOX9 SP100 SP110 SP140 SPATS2 SPOCK2 SPP1 SPRY1 SRGN SRI SRPRA SRRD SSBP2 SSBP3 SSR1 SSR3 ST3GAL1 ST3GAL6 ST6GAL1 STK17A SULF2 SV2A SYNM SYVN1 TAF4B TAGAP TBC1D9 TC2N TDRD7 TENT5C TFAP2A TGDS TGFBR2 TLE1 TLR4 TMEM14A TMEM184B TMEM214 TMEM263 TMEM39A TMF1 TMSB10 TMSB4X TMX4 TNFRSF17 TRAF3IP3 TRAM1 TSLIG3A TSPAN13 TSPAN7 TVP23B TXNDC11 TXNDC5 UAP1 UBE2D1 UHRF1 USF1 USO1 VDR VEGFA VPS37A WARS1 WHRN WIPI1 XBP1 XPOT YARS1 YIPF2 YIPF5 ZBTB38 ZMYM2 ZMYM3 ZNF275 ZNF460 ZNG1F ZSWIM6
Column: oncotarget-08-10213-s002.xls-P_0_02-UNC1999_Differentially_Regulated_Genes_in_the_MM_cell_line_INA-6
Caption: change of 1.5 cut off among which 186 were upregulated and 344 were downregulated (**Supplementary Table 1**)

Genes (285): AARS1 ACBD3 ADA ADAM9 AIG1 ALDH18A1 ALDH1L2 ALDOC AMPD1 ANKRD16 ANKRD28 ANO5 ARCN1 ARF4 ARHGEF12 ASNS ATM ATP8B2 B4GALT3 BHLHE40 BMP8A BMP8B BNIP3 BTAF1 BTG2 BTN2A2 BTN3A1 BTN3A2 BTN3A3 CADM1 CALU CARNMT1 CARS1 CCNB1IP1 CD46 CDR2 CHAC1 CLPTM1L CNOT6L COG5 COG6 COPA COPB1 COPB2 COPG1 CPEB4 CREB3L2 CSF1 CT83 CTBS CTH CYP2R1 CYP51A1 DCLK1 DENND2C DERL1 DGKD DHCR7 DNAJC10 DNAJC3 DUSP5 EAF2 EDEM1 EDEM3 EDRF1 EIF2AK3 EIF2S2 ELL2 EMP3 EPRS1 ERLEC1 ERN1 ERO1A ERP44 ETV4 FADS2 FASN FBH1 FIGNL1 FKBP11 FKBP14 FNDC3A GABRR2 GATM GBP2 GFPT1 GLDC GOLT1B GPR180 GPT2 GRB14 HBEGF HEATR5A HEG1 HERPUD1 HIVEP2 HLTF HSD17B12 HSPA13 IARS1 ICAM1 IL32 INHBE INSIG1 IQCB1 IRF4 JCHAIN KDELR2 KDELR3 KDSR KIF21B KLHL6 LAPTM4A LAX1 LGR4 LGSN LMAN1 LONRF1 LRIG1 LRRK1 MAGT1 MAN1A1 MAN2A1 MAP1B MBNL2 MCEE MDM2 ME2 MED8 MEF2D MMUT MTHFD1L MTHFD2 MTMR12 MVB12A MYC MYLK MZB1 NARS1 NBAS NEB NRAS NUGGC NUP88 ODR4 OGT OXCT2 P2RX1 P2RY8 P4HA1 PABPC4 PDIA5 PDK1 PDP2 PGM3 PHGDH PIK3C2A PIM2 PKP2 PLA2G4A PLEKHA8 PLOD1 PLPP5 PM20D2 PMM2 POU2AF1 PPP1R2 PPP2R5C PRDM1 PRDM15 PREPL PRKD2 PRRC1 PSAT1 PTP4A1 PTP4A3 PTPN13 PYCR1 RAPGEF5 RASA2 RASA3 RCN3 RHBDD1 RHOQ RNF122 RRAGD RRBP1 RSL24D1 RUNX2 RUSF1 SCD SDC1 SEC23A SEC24A SEC24D SEC61A1 SEC63 SEL1L SEMA4A SESN2 SFT2D1 SGK1 SLAMF7 SLC10A7 SLC17A5 SLC17A9 SLC1A4 SLC1A5 SLC25A19 SLC25A20 SLC27A2 SLC2A3 SLC30A5 SLC30A7 SLC31A1 SLC33A1 SLC35E3 SLC35F2 SLC39A14 SLC39A7 SLC39A8 SLC3A2 SLC43A1 SLC43A2 SLC47A1 SLC6A9 SLC7A1 SLC7A11 SLC7A5 SLC7A6 SLCO5A1 SMOC1 SNTB1 SP140 SPATS2 SPP1 SRGN SRI SRPRA SRRD SSR1 SSR3 ST3GAL6 ST6GAL1 SULF2 SYNM SYVN1 TAF4B TAGAP TENT5C TGDS TGFBR2 TMEM184B TMEM214 TMEM263 TMEM39A TMF1 TNFRSF17 TRAM1 TSLIG3A TSPAN13 TSPAN7 TVP23B TXNDC11 TXNDC5 UAP1 UBE2D1 USO1 VDR VEGFA VPS37A WARS1 WHRN WIPI1 XBP1 XPOT YARS1 YIPF2 YIPF5 ZBTB38 ZMYM2 ZNF275 ZNF460 ZNG1F ZSWIM6
Column: oncotarget-08-10213-s002.xls-Sheet3-genesymbol
Caption: change of 1.5 cut off among which 186 were upregulated and 344 were downregulated (**Supplementary Table 1**)

Paper: PMC5354653
